Paper: PMC9558082
Gene lists read by software from the paper's tables and supplementary files (Rummagene). Names were converted to human gene symbols, whatever the organism studied; row order is not kept.

Column: NIHMS1838988-supplement-MMC6.xlsx-within_tissue-gene_a
Caption: across tissues and interventions at both cell-type and cell-state levels (Figures 5 and S5; **Table S5**)
Genes (48): ACKR2, CCL4, CCL4L2, CCR2, CD200, CD47, CD48, CD72, CD8A, CMKLR1, COPA, CSF1, CSF2, CTLA4, CXCL10, DLK1, EFNA1, EGFR, FCER2, FGF1, FGF18, FGF2, FGFR1, HLA-DRB1, ICAM1, IGF1, IL15, LTBR, MDK, MERTK, NRP1, NRP2, PDGFRA, PDGFRB, PROS1, PTN, PTPRC, PVR, SELL, SEMA5A, TGFB2, TNF, TNFRSF11B, TNFRSF1A, TNFSF13, VEGFA, WNT2, WNT5A

Column: NIHMS1838988-supplement-MMC6.xlsx-within_tissue-gene_b
Caption: across tissues and interventions at both cell-type and cell-state levels (Figures 5 and S5; **Table S5**)
Genes (56): AREG, AXL, CCL11, CCL2, CCL7, CCR5, CD200R1, CD22, CD244, CD44, CD86, CEACAM5, COPA, CSF1R, DPP4, EPHA2, FASLG, FGF9, FGFR1, FZD1, FZD2, FZD3, FZD4, GAS6, IGF1R, IL15RA, IL1B, IL33, KDR, LTB, NECTIN3, NOTCH2, OGN, OSM, P2RY6, PDGFC, PDGFD, PGF, PLXNB3, PTPRS, RARRES2, ROR1, SELPLG, SEMA3A, SEMA3C, SEMA4D, SIRPA, SIRPG, SORL1, SPN, TGFBR3, TNFRSF1A, TNFRSF1B, TNFSF11, VEGFA, VSIR

Column: NIHMS1838988-supplement-MMC6.xlsx-cross_tissue-gene_a
Caption: across tissues and interventions at both cell-type and cell-state levels (Figures 5 and S5; **Table S5**)
Genes (38): ACKR2, ADORA2A, AXL, CCL4, CCL4L2, CCR1, CCR2, CD74, CMKLR1, CSF1, CSF1R, CXADR, CXCL12, EGFR, FGF1, FGF18, FGF2, FGFR1, HLA-DRB1, IGF1, IL15, LAMP1, LRP6, MDK, NGFR, NRP1, NRP2, PDGFRA, PDGFRB, PROS1, PVR, SPP1, TGFB2, TNF, TNFRSF1A, VEGFA, WNT2, WNT5A

Column: NIHMS1838988-supplement-MMC6.xlsx-cross_tissue-gene_b
Caption: across tissues and interventions at both cell-type and cell-state levels (Figures 5 and S5; **Table S5**)
Genes (51): ANTXR1, AREG, AXL, BMP2, BMP5, CCL11, CCL2, CCL4, CCL7, CD44, CKLF, COPA, CXCR4, FAM3C, FASLG, FGF7, FGF9, FGFR1, FGFR4, FZD1, FZD3, FZD4, GAS6, GRN, IGF1R, IL15, IL15RA, IL34, KDR, LRP1, MIF, NAMPT, NECTIN3, NTF3, OGN, OSM, PDGFC, PDGFD, PTGER4, RARRES2, ROR1, SEMA3A, SEMA3C, SIRPA, SLC7A1, SORL1, TGFBR3, TNFRSF1B, TNFSF9, VEGFA, VSIR
